Source: Rummagene, which extracts columns of genes from supplementary tables. Genes are given as human symbols even where the study used another organism, and not in the table's order.

Genes (8): IL10, IL1B, IL22, IL5, IL6, IL4, IL17A, IL2
Column: jpm-13-01675.nxml--Interleukins
Caption: play an important role in viral persistence as well as in continuous liver damage (**Table 1**)  Interleukins presented in the text with their principal effects in immune response and their role in HBV infectionIL-1IL-2IL-4IL-5IL-6IL-10IL-12IL-17IL-21IL-22IL-23IL-35

Paper: PMC10744424
